Paper: PMC7133748
Source: Rummagene, which extracts columns of genes from supplementary tables. Genes are given as human symbols even where the study used another organism, and not in the table's order.

Column: MCS004945Sor.nxml--Gene
Caption: Similarly, we performed DESeq2 differential gene expression analysis for all genes forming this pathway (**Table 4**)  DESeq2 differential analysis results for the five genes of the “Nectin adhesion pathway (positive regulation of JNK cascade)” pathwayRAP1ACDC42RAP1BSRCFARP2
Genes (5): CDC42, FARP2, RAP1A, RAP1B, SRC
